Paper: PMC3660251
Gene lists read by software from the paper's tables and supplementary files (Rummagene). Names were converted to human gene symbols, whatever the organism studied; row order is not kept.

Column: pmed.1001453.s009.xls-Table_S1_Sample_Annot-Unnamed_15; pmed.1001453.s013.xls-Table_S5_57-gene_centroids-Table_S5_List_of_the_57_genes_used_to_assign_subtypes
Caption: 51.5 mo. Patient and tumor characteristics are summarized in Table 1 and detailed in **Table S1**  Patient and tumor characteristics. CIMP+/−, 3–5 methylated markers/0–2 methylated markers; CIN+/−, CIN>20%/CIN≤20%; F/M, female/male; WT/M, wild-type/mutant.(XLS)  Click here for additional data file
Genes (5): C2 C3 C4A C5 C6

Column: pmed.1001453.s013.xls-Table_S5_57-gene_centroids-Unnamed_2
Caption: built from the discovery set by a 10-fold cross-validation approach (<5% misclassification; Figure S5; **Table S5**)  List of the 57 genes used to assign subtypes. The 57 genes selected to build the subtype predictor, given with each subtype's centroid values.(XLS)  Click here for additional data file
Genes (57): AKAP12 ASAP1 ASCL2 ASRGL1 ATP9A BDH1 BEST2 CA1 CA2 CD109 CDCA2 CEP78 CHGA COLEC12 CREB3L1 EPDR1 EXOSC2 FCGBP FRMD6 GALNT8 GMDS H2AJ HPSE HSD11B2 IGFBP5 MCUB MGP MUC13 PCMTD2 PGCKA1 PIK3AP1 PLAGL2 PLXDC2 PRICKLE1 QPRT RAB5IF RBMS1 REG4 RETNLB SEMA5A STAT2 TAF4 TIMP3 TMC5 TMEM237 TNS3 TPX2 TRIB2 TRIM59 TSPAN1 TSPAN6 TUG1 USP18 VSIG2 WARS1 ZFTA ZG16

Column: pmed.1001453.s015.xls-Table_S7_Cox_Mol_Markers-Unnamed_2
Caption: alterations (MMR status, CIMP, and BRAF and KRAS mutations) were added to the model (**Table S7**)  Univariate and multivariate Cox analyses including the classification and other molecular annotations. Associations with RFS of the six-subtype classification—including BRAF, KRAS, and TP53 mutations, MMR status, and CIMP status—were assessed by Cox proportional-hazards regression analyses on the discovery set. Univariate Cox analyses were performed on each variable independently. The best multivariate model was determined by using a backward–forward approach to restrict the multivariate model to the most informative variables for the subset of samples for which all the variables were available. The TP53 mutation variable was excluded from the multivariate analysis, as only 201 samples were characterized and as it was not significantly associated to outcome. Value indicates the modality of the annotation associated with the HR. H.R., Cox HR.(XLS)  Click here for additional data file
Genes (6): C2 C3 C4A C5 C6 SIL1

Column: pmed.1001453.s011.xls-Table_S3_1108_discriminant_pbs-Unnamed_2
Caption: probe sets shown in the gene expression heatmap in Figure S2 and detailed in **Table S3**  List of the 1,108 subtype-discriminant probe sets. For each subtype, discriminant probe sets were selected from the discovery set using a moderated t-test, comparing a given subtype to the other subtypes (adjusted p<10−5 and a |log fold change|>0.5), yielding 1,108 discriminant probe sets. The GeneCluster column corresponds to the gene cluster letters in Figure S2; logFC_CjvsCx corresponds to the gene expression log2 fold changes of subtype Cj versus the other subtypes; adjpv.CjvsCx corresponds to the adjusted p-values of the moderated t-test comparing Cj versus the other subtypes.(XLS)  Click here for additional data file
Genes (751): ABCA8 ACE2 ACSL6 ACTA2 ACVRL1 ADAMDEC1 ADAMTS2 ADGRG6 ADGRL3 ADH1B ADH1C ADTRP AGR2 AGR3 AHCY AHCYL2 AHNAK AK2 AKAP12 AKAP19 AKT3 ALKAL2 ALOX5 ALPI AMACR AMN AMOTL1 AMOTL2 AMPD1 ANG ANGPTL1 ANGPTL2 ANK2 ANKH ANO7 ANP32E ANTXR1 ANTXR2 ANXA1 AOC3 AP1S2 APOE APOL2 APOL6 APOOL AQP8 ARFGEF3 ARHGAP24 ARHGEF28 ARID3A ARIH2 ARMCX1 ASAP1 ASCL2 ASPHD2 ASRGL1 ASXL1 ATOH1 ATP2A3 ATP2B4 ATP5F1A ATP9A ATXN7 AUTS2 AXIN2 B3GALT5 B3GNT6 B3GNT7 BAG4 BBIP1 BCAS1 BCAT1 BCL6 BEND6 BEST2 BGN BHLHE41 BICC1 BLVRA BLVRB BNC2 BOC BOD1L1 BRD3OS BTNL3 C12orf57 C14orf132 C1QTNF12 C1S C1orf162 C5AR1 C7 CA1 CA2 CA4 CA7 CACNA2D1 CACNA2D2 CALD1 CAPN9 CASQ2 CAVIN1 CBX5 CCAR2 CCDC80 CCDC88A CCL28 CD109 CD163 CD177 CD1D CD274 CD55 CD84 CDC14B CDC42EP5 CDC42SE1 CDHR5 CDK14 CDKN2B CEACAM7 CEBPB CEP170 CEP68 CEP85L CES2 CES3 CFL2 CHD6 CHGA CHMP4B CHP2 CHST5 CILP CITED2 CLCA1 CLCA4 CLDN11 CLDN23 CLDN8 CLEC3B CLEC7A CLIP4 CLTB CNN1 CNOT9 CNRIP1 COL10A1 COL15A1 COL16A1 COL1A1 COL1A2 COL3A1 COL4A2 COL5A1 COL5A2 COL6A3 COL8A1 COL8A2 COLEC12 COX7A1 CPM CPNE1 CPS1 CPXM2 CREB3L1 CRELD2 CRYAB CRYM CSE1L CSGALNACT2 CSRP1 CTHRC1 CTSE CTSL CXCL14 CXCR4 CXXC1 CYB5D1 CYP1B1 CYP2B6 CYS1 DACT3 DAPK1 DCLK1 DDR2 DDX27 DEPP1 DGCR8 DHRS11 DHRS9 DIDO1 DLGAP4 DNAAF3 DNAAF9 DOCK5 DOCK8 DOK5 DPYD DPYSL3 DSE DUOXA2 DUSP18 DYNC1LI2 DYRK4 DZIP1 ECM2 ECRG4 EDN3 EDNRA EFEMP2 EFS EGLN3 EHD1 ELK3 ELMO2 EML2 ENGASE ENOX1 ENTPD5 EPB41L4A EPDR1 EPM2AIP1 ERN2 ERP27 ETHE1 ETS1 ETV1 EVL FABP4 FAM107A FAM114A1 FAM217B FANCD2 FAP FARP1 FBLN1 FBN1 FBXL7 FBXO21 FBXO32 FBXO6 FCGBP FECH FERMT2 FFAR4 FMR1 FN1 FNDC1 FOXA3 FOXO1 FOXO3 FRMD6 FSCN1 FSTL1 FTH1 FUCA1 FXYD6 FYN FZD1 GALNT8 GAS1 GAS2L1 GATAD1 GBP2 GBP4 GCG GCNT3 GFPT2 GLDN GLI3 GLIPR2 GLIS2 GLTP GMDS GNB4 GNG4 GNLY GNPNAT1 GOLGA8H GPALPP1 GPNMB GPR143 GPSM2 GPX8 GREM1 GREM2 GSDME GSPT1 GTF2IRD1 GUCA2A GUCA2B GUCY1A1 GUCY1B1 H2AJ HAPLN1 HEG1 HEPACAM2 HHIP HHLA2 HIGD1A HLX HNRNPH1 HNRNPL HOPX HOXC6 HPSE HS6ST1 HSD11B2 HSPB7 HSPB8 HSPH1 HTR2B HTRA1 HYAL1 ID1 IFFO1 IFI16 IFI6 IFITM2 IFITM3 IGFBP5 IGFBP6 IL1R2 INPP1 INSL5 IRF1 IRF2BP2 ISG20 ITCH ITGA8 ITGAM ITLN1 ITM2C JADE1 JADE3 JAK2 JAM2 JAM3 JCAD JPH2 JUN KANK2 KCNAB2 KCNE4 KCNMB1 KCTD1 KCTD12 KDSR KLF4 KLF9 KLHL32 KLK12 KLRD1 KRT23 KYNU L1TD1 LAMA1 LAMP2 LAMP5 LAPTM5 LARS2 LAYN LDLRAD3 LGALS2 LIMA1 LIX1L LMO3 LMO4 LMOD1 LPCAT4 LPIN1 LUM LY6G6D LY96 LYG1 LYN MAB21L2 MADCAM1 MAFB MAMDC2 MAP1B MAP3K5 MARCHF6 MB MBD1 MBTD1 MCUB MDM4 MED13 MEIS1 MEIS2 MFAP2 MGP MIEF1 MITF MLH1 MLPH MMP2 MMP28 MOCS3 MOGAT2 MPDU1 MPDZ MPP1 MRAP2 MRAS MS4A12 MSRB3 MT1E MT1F MT1G MT1M MT1X MT2A MTA2 MUC1 MUC2 MUC4 MXRA5 MXRA7 MYL9 MYLK MYO5A MYOF NAP1L3 NAV3 NEK3 NELFCD NFATC1 NFIB NHERF4 NIBAN1 NKX2-3 NOX4 NPDC1 NR5A2 NRK NRP1 NRP2 NT5E NUCB2 NXN NXPE1 NXPE4 OLFML2B OLFML3 OSER1 P2RY14 PABPC1L PABPC4L PADI2 PALLD PAN3 PCMTD2 PDCD4 PDE1A PDE5A PDE9A PDGFRL PDK3 PDLIM3 PDLIM7 PDZRN4 PEA15 PEG3 PHF20 PHLDB2 PIAS2 PIGR PIGU PIK3AP1 PKD2 PKIB PLA2G10 PLA2G2A PLA2G5 PLAAT4 PLAC8 PLAGL2 PLCE1 PLCL2 PLEKHA8 PLEKHO1 PLLP PLN PLXDC2 PMP22 PNMA1 POFUT1 POSTN PPIB PPP1R14C PPP1R3D PRDM6 PRELID3B PRELP PRF1 PRICKLE1 PRICKLE2 PRKD1 PROSER1 PROX1 PRRX1 PSMA7 PSME1 PSME2 PTGER2 PTGER3 PTGIS PTPN14 PTPRM PURA PYY QKI QPRT QSOX1 RAB11FIP2 RAB12 RAB22A RAB26 RAB27A RAB27B RAB31 RAB5IF RAB8B RAE1 RAI14 RALGAPB RASD1 RASL11A RBM39 RBM6 RBMS1 RBP2 RDX REG4 RELL1 RERG RETNLB RFTN1 RHOF RIIAD1 RIMS3 RMC1 RNF114 RNF125 RNF144B RNF180 RNF19B RNF43 RPS6KA2 RSPH1 RUBCNL RUNX1T1 S100A14 S100A16 SALL4 SBNO1 SCARA5 SCGB2A1 SCNN1B SCNN1G SCPEP1 SCRG1 SDC2 SDCBP2 SDR16C5 SEC22B SECTM1 SELENOP SEMA3C SEMA4B SEMA5A SEMA6D SENP5 SERINC3 SERPINB1 SERPINB6 SERPINF1 SFRP1 SFRP2 SFXN1 SGO1 SH3BGRL3 SH3BP5 SHROOM4 SI SIRPA SLAMF8 SLC17A4 SLC25A34 SLC25A37 SLC26A2 SLC26A3 SLC2A12 SLC30A10 SLC4A4 SLC51B SLC5A3 SLC5A6 SLC60A1 SLC66A2 SLC6A19 SLC6A6 SLCO2A1 SLIT2 SLITRK6 SMAP1 SMPDL3A SP1 SP100 SPARC SPART SPATA13 SPATA2 SPDEF SPIN3 SPINK4 SPINK5 SPOCK1 SPON1 SPP1 SRPX SRSF6 SS18L1 SSPN SST ST3GAL4 ST6GALNAC1 ST6GALNAC6 ST7L STAT1 STAT2 STK17B STK4 STON1 STRN3 STX16 STYK1 SULF1 SYMPK SYNC SYNE1 SYNE3 SYNPO2 SYTL1 TAF13 TAF4 TAFA5 TAGLN TBC1D1 TBC1D9 TBX10 TC2N TCEAL2 TCEAL7 TCF21 TCFL5 TCN1 TEX11 TFAP2A TFF1 TGFB3 TGM2 THBS1 THBS2 THBS4 THRAP3 THY1 TIAM1 TIMM22 TIMP2 TIMP3 TM9SF4 TMEM106B TMEM200B TMEM37 TMEM45A TMEM47 TMEM61 TMEM72 TMT1A TNFSF13 TNFSF13B TNS1 TNS3 TOB1 TP53RK TPBG TPH1 TPM2 TPSG1 TPX2 TREX1 TRIB2 TRIM22 TRIM7 TRNP1 TRPC1 TRPM6 TRPS1 TSHZ2 TSPAN1 TSPAN6 TSPYL5 TTI1 TTLL6 TUBB6 TUG1 TXNDC9 TYMP TYMS TYRP1 UBE2C UBE2L6 UGP2 UPF3A UQCC1 USP18 USP2 USP28 VAPB VAV2 VAV3 VCAN VEGFC VGLL3 VILL VIPR1 VSIG2 WARS1 WNT2B WSCD1 WWTR1 YWHAB ZBTB20 ZBTB38 ZBTB7C ZCCHC2 ZCCHC24 ZDHHC9 ZEB2 ZFHX4 ZFPM2 ZFTA ZG16 ZNF148 ZNF514 ZNF521 ZNRF3

Column: pmed.1001453.s010.xls-Table_S2_1459_most_variant_pbs-Unnamed_2
Caption: 10%, C5 (n = 118, 27%), and C6 (n = 45, 10%) (Figure 1; **Table S2**)  List of the 1,459 most variant probe sets used to perform unsupervised analysis. The GeneCluster column corresponds to the gene cluster letters in Figure 1; logFC_CjvsCx corresponds to the gene expression log2 fold changes of subtype Cj versus the other subtypes; adjpv.CjvsCx corresponds to the adjusted p-values of the moderated t-test comparing Cj versus the other subtypes.(XLS)  Click here for additional data file
Genes (963): ABAT ABCA12 ABCA8 ABCB1 ABCG2 ABHD12B ABI3BP ACE2 ACSL6 ACSM3 ADAM12 ADAMDEC1 ADAMTS15 ADGRG2 ADGRG6 ADGRG7 ADH1B ADH1C ADH4 ADH6 ADIPOQ ADRA2A ADRB1 ADTRP AGR3 AGTR1 AHNAK2 AIM2 AKAP12 AKAP19 AKR1B10 AKR1C4 ALDH1A1 ALDH1A2 ALDH1L2 ALDOB ALPK3 AMFR ANGPTL1 ANK2 ANKRD18A ANO1 ANOS1 ANPEP ANXA1 ANXA10 ANXA13 AP1S3 APCDD1 APOA2 APOD APOLD1 AQP3 AQP8 AREG ARG2 ARHGAP6 ARHGEF7 ARL11 ART3 ARX ASCL2 ASPN ATP1A2 AXDND1 AZGP1 B3GALNT1 B3GNT7 B4GALT1 BAG2 BCAT1 BCHE BCL2A1 BEST2 BEX2 BEX4 BEX5 BICC1 BMP7 BMPR1B BNC2 BNIP3 BTNL8 C12orf56 C16orf54 C17orf78 C1S C2CD4A C4BPA C5orf46 C7 CA1 CA2 CA4 CA8 CA9 CAB39L CACNA1D CACNA2D1 CADPS CALB1 CALHM6 CAPN13 CAPN6 CAPN8 CAPN9 CATSPERB CAVIN2 CCDC80 CCL11 CCL18 CCL19 CCL26 CCL28 CCL5 CCL8 CCN6 CCND2 CD109 CD177 CD36 CD69 CDC25A CDH11 CDH19 CDHR1 CDHR5 CDK6 CDKN2A CDKN2B CDO1 CEACAM7 CEACAM8 CEP15 CES1 CFAP20DC CFAP263 CFAP300 CFH CFI CFL2 CFTR CHGB CHI3L1 CHP2 CHRDL1 CHRDL2 CHRM3 CHST4 CKMT2 CLC CLCA1 CLCA4 CLDN10 CLDN11 CLDN18 CLDN2 CLDN8 CLEC5A CLEC7A CLGN CLIC3 CLIC6 CLIP4 CLU CNN1 CNTN3 COCH COL10A1 COL11A1 COL14A1 COL1A1 COL27A1 COL3A1 COL4A3 COL4A5 COL8A1 COL9A3 COLEC12 COMP CORIN CP CPA3 CPE CPLX1 CPM CPNE8 CPS1 CR2 CRISPLD1 CSRNP3 CST1 CT83 CTNNB1 CTSE CTTNBP2 CWH43 CXCL10 CXCL11 CXCL12 CXCL13 CXCL14 CXCL5 CXCL6 CXCL8 CXCL9 CYBRD1 CYP1B1 CYP2B6 CYP2C18 CYP2C9 CYP39A1 CYP4F3 CYP4X1 DACH1 DCBLD2 DCDC2 DCLK1 DDX3Y DDX43 DEFA5 DEFA6 DEFB1 DEPDC7 DES DHRS2 DHRS9 DIO2 DKK1 DKK2 DKK4 DMBT1 DMD DMKN DMRT2 DNAAF4 DNAJC12 DNAJC6 DNALI1 DNASE1L3 DOCK8 DPEP1 DPP10 DPP4 DPT DPYD DPYSL3 DSC3 DSG3 DTNA DUOX2 DUSP4 ECHDC3 ECRG4 EDN3 EDNRA EDNRB EFEMP1 EGF EGFL6 ELAPOR1 ELAVL2 ELF5 EMB EML1 ENPP3 ENPP5 EPB41L3 EPHA3 EPHA4 EPHA7 EPHB1 EPHX4 EPYC ERAP1 ERAP2 EREG ERICH5 ERP27 ESRRG ETV1 EYA1 F13A1 F2RL2 F5 FABP1 FABP3 FABP4 FABP6 FAM149A FAM169A FAM3B FAP FAXC FBLN1 FBN1 FCER1G FCGBP FCGR2B FDCSP FFAR4 FGB FGF13 FGF19 FGF2 FGF20 FGFR2 FHL1 FIBCD1 FILIP1 FKBP1B FLRT3 FN1 FNDC1 FOLR1 FOXA1 FOXC1 FOXD1 FOXG1 FOXP2 FRAS1 FREM1 FREM2 FRMD3 FRMD5 FRZB FSCN1 FST FZD10 FZD3 GABRA2 GABRB1 GABRB2 GABRB3 GABRP GAD1 GAL GAP43 GAS1 GAS2 GATM GBA3 GCG GDAP1 GHR GJB6 GLDN GLIS3 GNAI1 GNAL GNG4 GNLY GOLGA8A GP2 GPM6A GPM6B GPNMB GPR143 GPR155 GPR15LG GPR27 GPR34 GPR37 GRB14 GREM1 GREM2 GRM8 GRP GSPT2 GSTA1 GSTT1 GUCA2A GUCA2B GUCY1A1 GULP1 GXYLT2 GZMA GZMB H3C10 HAPLN1 HAS2 HAS3 HAVCR1 HCAR3 HDGFL3 HEPACAM2 HHEX HHIP HHLA2 HINT3 HLA-DPA1 HLA-DQA1 HLA-DQB1 HMCN1 HMGA2 HMGCS2 HNRNPH1 HOPX HORMAD1 HOXA13 HOXB6 HOXB8 HOXC6 HOXD10 HOXD11 HOXD13 HPGD HS6ST2 HSD17B2 HSD17B6 HSPA4L HSPB6 HSPD1 HTR2B HYAL1 IBSP ID4 IDO1 IFI44 IFI44L IFIT1 IGF1 IGF2BP3 IGFBP1 IGFL2 IGL IL11 IL13RA2 IL17A IL17RD IL1A IL1R2 IL1RN IL24 IL33 IL6 IL7 INO80D INSL5 INSM1 IRAK3 IRX2 IRX3 ISL1 ISM1 ISX ITCH ITGBL1 ITLN1 ITM2A JAM2 JCAD JCHAIN KCND3 KCNH8 KCNJ3 KISS1R KIT KLF9 KLHL13 KLHL5 KLK10 KLK6 KRT17 KRT23 KRT40 KRT6A KRT6B KRT7 KYNU L1CAM L1TD1 LAMA1 LCN15 LDB3 LEFTY1 LEMD1 LEPR LGALS2 LGR5 LGSN LILRB2 LMF1 LMO3 LOC389831 LOX LPAR3 LPL LRATD1 LRP4 LRRC19 LRRC2 LRRC31 LRRC34 LRRN1 LY6G6D LY96 LYVE1 LYZ MAB21L2 MAEL MAGEA1 MAGEA11 MAGEA12 MAGEA3 MAGEA6 MALRD1 MAMDC2 MAP7D2 MAP9 MARCHF1 MATCAP2 MATN2 MCC MCOLN3 MCTP1 MEGF6 MEIS1 MEIS2 MEOX2 MEP1A MFAP3L MFAP5 MGP MLF1 MME MMP1 MMP10 MMP28 MMP3 MMP7 MMRN1 MN1 MNDA MORF4L2 MPP7 MRAP2 MS4A1 MS4A12 MS4A4A MS4A7 MS4A8 MSLN MSR1 MSRB3 MSX2 MT1M MTTP MUC12 MUC17 MUC2 MUC4 MUC5AC MUC5B MYEF2 MYH11 MYOCD MYRIP NAP1L3 NBEA NCF2 NDNF NEFL NEGR1 NETO2 NEXN NHS NKAIN2 NKX2-1 NKX2-3 NLGN4X NLRP2 NMU NOX4 NPR3 NPTX2 NPY1R NR1H4 NR5A2 NRCAM NRN1 NRXN3 NT5E NTM NTRK2 NTS NXF3 NXPE1 NXPE4 OAS2 OBSL1 ODAM OGN OLFM4 OLR1 OMD ONECUT2 OR51E1 ORM1 OSMR OSR2 OTC OXGR1 PAH PAPPA PAQR5 PCCA PCDH20 PCDH7 PCDHB10 PCDHB14 PCDHB16 PCDHB2 PCDHGA4 PCK1 PCLO PCOLCE2 PCP4 PCSK1 PDE10A PDGFC PDGFRL PDK4 PDLIM3 PDZK1 PDZRN4 PEG10 PENK PGM5 PHACTR2 PHACTR3 PHLDB2 PI15 PI3 PIGR PIPOX PIWIL1 PKIA PKIB PLA1A PLA2G12B PLA2G2A PLA2G4A PLAC8 PLCB4 PLD1 PLEKHB1 PLEKHS1 PLN PLPP4 PLPPR1 PNLIPRP2 PNMA2 POF1B POPDC3 POSTN POU2AF1 POU2AF3 PPBP PPP1R14C PPP1R3C PPP1R9A PPP2R2C PRAC1 PRICKLE1 PRKAA2 PRKACB PRKAR2B PRKCB PRKD1 PRLR PROK2 PROM1 PROM2 PRR16 PRR9 PRRX1 PRSS21 PRSS33 PRUNE2 PSPH PTGDR PTGER2 PTGIS PTGS2 PTPN13 PTPRD PTPRO PTPRR PTX3 PWWP3B PYY QPCT RAB12 RAB27B RAPGEF4 RARA RARRES1 RASGEF1A RASSF10 RASSF8 RBM24 RBM6 RBP1 RBP4 REEP1 REG1A REG1B REG3A REG4 RERG RETNLB RGMB RGS1 RGS13 RGS4 RHBDL2 RHOJ RLN2 RNF125 RNF182 ROBO2 ROR1 RORA RRAGD RSAD2 RSPO3 RTN1 RUBCNL RUNDC3B RUNX1T1 S100A2 S100A7 S100A8 SACS SAMD5 SAMD9 SAMD9L SAMSN1 SATB1 SATB2 SBSPON SCARA5 SCD5 SCEL SCG2 SCG5 SCGB2A1 SCIN SCML4 SCN7A SCNN1B SCUBE3 SDR16C5 SELE SEMA6A SEMA6D SEMG1 SERP2 SERPINA1 SERPINA3 SERPINB2 SERPINB5 SERPIND1 SESN3 SFRP1 SFRP2 SFRP4 SFTA2 SGCE SGK2 SHISA2 SHISA6 SHISA9 SI SLAIN1 SLAMF7 SLC13A2 SLC14A1 SLC16A14 SLC16A7 SLC16A9 SLC18A1 SLC19A3 SLC1A7 SLC22A3 SLC26A2 SLC26A3 SLC28A2 SLC28A3 SLC35D3 SLC38A11 SLC38A4 SLC3A1 SLC44A5 SLC4A11 SLC4A4 SLC51A SLC60A1 SLC6A14 SLC6A20 SLC7A11 SLCO1B3 SLFN13 SLIT2 SLITRK6 SMAD9 SMARCA1 SMOC2 SMPX SNRPN SOD2 SORBS1 SORBS2 SOSTDC1 SOX1 SOX2 SOX6 SOX7 SOX8 SPAG16 SPESP1 SPIN3 SPINK4 SPINK5 SPOCK1 SPON1 SPP1 SPRR1A SPRR1B SPRR3 SRPX SRPX2 SRSF6 SST SSTR1 ST6GAL1 ST6GAL2 ST6GALNAC1 ST6GALNAC5 ST8SIA4 STEAP4 STK31 STMN2 STON1 STRN3 STYK1 SULT1C2 SULT1C4 SULT1E1 SV2C SYNC SYNGR3 SYNM SYNPO2 SYNPR SYT1 SYTL5 TAC1 TACSTD2 TAF9B TAFA5 TAGAP TCEAL2 TCEAL7 TCN1 TDO2 TF TFAP2A TFEC TFF1 TFF2 TFPI TFPI2 THBS2 TINAG TKTL1 TLCD4 TLR1 TLR4 TLR8 TM4SF1 TM4SF20 TM4SF4 TMED6 TMEFF2 TMEM150C TMEM163 TMEM170B TMEM200A TMEM35A TMEM45A TMEM71 TMPRSS3 TNC TNFAIP6 TNFRSF11B TNFRSF17 TNFRSF19 TNFSF11 TNFSF4 TNMD TNNC1 TOX TRHDE TRIM2 TRIM31 TRIM36 TRIM7 TRNP1 TRPM6 TSPAN2 TTC9 TUBAL3 TUBB2B TWIST1 TYRP1 UBASH3B UBE2QL1 UGT2A3 UGT2B15 UGT2B17 ULBP2 UNC93A UST UTS2 UTY VASH2 VAV3 VGLL3 VIM VIP VLDLR VNN1 VSIG2 VSNL1 WASF3 WDR72 WIF1 WT1 XDH ZBED2 ZBTB10 ZC3H12C ZDHHC11 ZDHHC2 ZEB1 ZEB2 ZFPM2 ZFY ZG16 ZIC2 ZMYM2 ZNF304 ZNF334 ZNF415 ZNF518B ZNF521 ZNF529 ZNF655 ZNF711 ZNF83 ZNF880
